Gene lists read by software from the paper's tables and supplementary files (Rummagene). Names were converted to human gene symbols, whatever the organism studied; row order is not kept.

Genes (23): AXIN2, CCNA1, CCNA2, CCNB1, CCNB2, CCNB3, CCND1, CCND2, CCND3, CCNE1, CCNE2, EOMES, GAPDH, GATA6, HAND1, NANOG, OTX1, PAX6, POU5F1, SOX17, SOX2, TET1, ZBTB16
Column: pbio.3000453.s010.docx-0-Gene
Caption: qPCR primers used in this study.qPCR, quantitative PCR.(DOCX)  Click here for additional data file

Paper: PMC6782112
